Paper: PMC9917186
Gene lists read by software from the paper's tables and supplementary files (Rummagene). Names were converted to human gene symbols, whatever the organism studied; row order is not kept.

Column: ijms-24-02221.nxml--Protein
Caption: been discovered as a ubiquitylation substrate for degradation in the 26S proteasome (Figure 4, **Table 1**)  List of ATG proteins identified as a UPS substrateName1. Members in phagophore initiationULK1ATG13ATG101AMBRA1ATG92. Members in phagophore nucleation and expansionVPS34Beclin1/ATG6ATG14LWIPI2/ATG183. Members in ATG8/LC3 lipidationATG4BATG16LATG7
Genes (9): AMBRA1, ATG101, ATG13, ATG14, ATG16L1, ATG4B, ATG7, PIK3C3, ULK1
